Paper: PMC11684945
Source: Rummagene, which extracts columns of genes from supplementary tables. Genes are given as human symbols even where the study used another organism, and not in the table's order.

Column: ajplung.00272.2024.nxml-Table_1-Symbol
Genes (9): HMOX1, MMP12, SPOCK2, DEFB1, CYP2F1, SLC67A1, RNASE1, MT-ND4L, MMP10

Column: ajplung.00272.2024.nxml-Table_2-Symbol
Genes (18): CHST2, CYP1A2, CCNA2, CTSV, CDC26, CDT1, IL6, KIF2C, CHST4, H2BC9, CDC6, HLA-DPB1, FBXL7, MYBL2, HLA-DMB, PPP2R3B, HS6ST2, CEP131
